Paper: PMC9231758
Gene lists read by software from the paper's tables and supplementary files (Rummagene). Names were converted to human gene symbols, whatever the organism studied; row order is not kept.

Column: pone.0269386.s002.txt--SKA3; pone.0269386.s002.txt--ENSG00000165480
Caption: GSE150392 and the genes in the turquoise module of GSE167028 (Fig 4, data in **S2 Text**)  The intersection of DEGs in the GSE150392 dataset and turquoise module genes in the GSE167028.(TXT)  Click here for additional data file
Genes (45): ANLN AURKB CDC20 CDC45 CDC6 CDCA3 CDCA5 CDCA7 CDCA8 CDK1 CDKN2C CDKN3 CDT1 CENPM CENPU CEP55 CKAP2L DEPDC1 DLGAP5 EXO1 FOXM1 GINS2 KIF14 KIF20A KIF2C NBPF26 NCAPH NDC80 NEIL3 NUF2 PBK PCLAF PKMYT1 PLK1 RAD51AP1 REXO5 RMI2 SHCBP1 SPC24 SPC25 TK1 TMEM97 TOP2A UBE2C ZWINT

Column: pone.0269386.s001.txt--Unnamed_0; pone.0269386.s001.txt--row
Caption: criteria, 850 DEGs were obtained, including 449 up-regulated and 401 down-regulated genes (data in **S1 Text**)  DEGs associated with COVID-19 myocarditis in GSE150392.(TXT)  Click here for additional data file
Genes (847): AADAC AARD ABHD11 ACADSB ACHE ACOT1 ACOT13 ACOT2 ACTA1 ACTBL2 ACTC1 ACVR1C ADAM32 ADCY10 ADCYAP1 ADGRE5 ADHFE1 ADM5 ADPRHL1 AGTR1 AGTR2 AHRR AIF1L ALAS2 ALDH1A3 ALDH8A1 ALDOC ALOXE3 AMT ANAPC16 ANGPTL4 ANKEF1 ANKRD1 ANKRD2 ANKRD33B ANKRD63 ANKS4B ANLN ANO9 ANXA10 AOC2 AOC3 APCDD1L APLN APOBEC2 APOL1 APOL3 APOL6 AQP10 ARHGAP33 ARRDC3 ARSI ASB2 ASF1B ASIC4 ASIP ASPG ATF3 ATP10A ATP5MC1 ATP5MC3 ATP5ME ATP5MF ATP5MJ ATP5PD ATP6V1G2 ATP8B1 ATPAF1 AURKB BAAT BARX1 BATF2 BBOX1 BCAR3 BCL2A1 BCL3 BCL6 BEX2 BHLHE40 BHLHE41 BICDL2 BIK BIRC3 BMP6 BNIP5 BOLA1 BRINP2 BRPF1 BST2 BUB1B C10orf71 C11orf71 C14orf180 C16orf86 C19orf73 C1QL1 C1orf105 C2CD4A C3AR1 C9 CA9 CABP5 CACNA2D2 CACNG4 CACTIN CALCR CALN1 CAPS CASQ1 CASQ2 CASS4 CATSPERD CAV3 CAVIN3 CCDC116 CCDC17 CCDC87 CCL2 CCL20 CCL4L2 CCL5 CCL7 CCNL1 CCNP CD101 CD14 CD200R1 CD36 CD44 CD68 CD83 CDC14A CDC20 CDC42EP2 CDC45 CDC6 CDCA3 CDCA5 CDCA7 CDCA8 CDCP1 CDH16 CDH6 CDK1 CDK5R1 CDKN2C CDKN3 CDT1 CELF6 CEMIP CEND1 CENPH CENPM CENPU CEP55 CFAP43 CFAP45 CFAP68 CFAP77 CFB CHCHD10 CHD1 CHD2 CIART CIMAP3 CKAP2L CKMT2 CLDN14 CLDND2 CLIC5 CLIC6 CLK4 CLYBL CMC4 CMPK2 CNTF COL21A1 COL9A1 CORIN COX6A2 COX6C COX7C CPA2 CPA4 CPM CPNE5 CPNE9 CPO CPVL CREBRF CRIP1 CRIP2 CRLF1 CRYM CSF1 CSN1S1 CSPG5 CSRNP1 CSRP3 CTF1 CTSS CXCL10 CXCL11 CXCL6 CXCL8 CXCR1 CYP1A1 CYP1B1 CYP2C8 DAND5 DECR1 DEPDC1 DES DGCR6 DHFR DHH DHRS11 DHX58 DIRAS2 DIRAS3 DKKL1 DLGAP5 DLX2 DNAAF3 DNAAF4 DNAJC15 DNAJC28 DOK2 DOK7 DPYS DRAM1 DRD1 DTX3L DUSP1 DUSP4 DUSP6 EDEM1 EFCAB7 EGFL6 EGR2 ELAVL2 ELF3 ELOVL3 EMC10 EMP2 ENHO ENPP5 EPHA2 EPHB1 EPHX2 EPN3 ERH ERICH2 ETV4 EXO1 F2RL1 FABP3 FAM111B FAM133A FAM229B FAM47E FBXL22 FCAMR FER1L6 FERMT1 FERMT3 FGF12 FGG FITM1 FMC1 FMO4 FN3K FNDC11 FOS FOSB FOSL1 FOXL1 FOXM1 FOXN2 FPGT FPGT-TNNI3K FPR3 FRMD3 FRMD6 FSD2 FUT1 FUT6 FXYD1 G0S2 GABRA4 GABRR2 GAD1 GAL3ST1 GALNT12 GALNT15 GALNT16 GALNT3 GATA3 GBP3 GBP5 GCM1 GDF15 GDF9 GFPT2 GFRA2 GHRH GHSR GINS2 GJD2 GNG7 GOLGA7B GPBP1 GPD1 GPR183 GPR22 GPR27 GPR83 GPR87 GPT GPX3 GRB7 GREM1 GSG1 GSTM4 GUCY1A1 GUCY2F H2AC20 H2BC18 H2BC8 H3C13 H4C3 HACD1 HADH HAND1 HAND2 HAP1 HAS1 HAS2 HAS3 HELZ2 HERC6 HES1 HFE HFM1 HHATL HHEX HIGD2A HIVEP1 HIVEP2 HLA-E HLF HMGB2 HMGCLL1 HMGN2 HOPX HOXA5 HR HRC HS6ST2 HSD17B8 HSPA6 HSPB1 HSPB3 HTR7 ICA1 ICAM1 IDNK IFI44 IFIH1 IFIT1 IFIT2 IFIT3 IFITM1 IFNB1 IFNL1 IFRD1 IFTAP IGSF5 IL11 IL12A IL12RB2 IL15RA IL17B IL1A IL1B IL1R1 IL20RA IL24 IL33 IL33R IL6 IL7R IMMP1L INKA2 INSYN2B INTS6 IPMK IQCJ IRF1 IRF7 IRF8 ISG15 ISG20 ISM2 ITGA4 ITGA5 ITGAM ITGB1BP2 ITGB7 ITM2A JUN JUNB KCNAB1 KCNF1 KCNG3 KCNIP2 KCNJ6 KCNN1 KCNQ2 KCNQ4 KCNS2 KIAA0319 KIF14 KIF17 KIF20A KIF22 KIF2C KLF10 KLF4 KLF5 KLHDC9 KRT79 KRTAP5-2 KY LCN12 LDHD LDLRAD2 LEFTY2 LGALS3 LIAT1 LMOD2 LOX LOXL2 LOXL3 LPAR3 LRIT3 LRRC10 LRRC66 LRRC69 LRRCC1 LRRIQ4 LSMEM1 LTA LYG1 LYPD6 LYRM9 MAFF MAGEB17 MALL MANEAL MAOB MAPK13 MARCHF11 MB MCTP2 MDP1 MEDAG MGST3 MICB MLIP MMAB MMP17 MOG MORN2 MPC1 MPP4 MRC1 MRGPRX2 MRPL53 MRPS28 MSS51 MT3 MTERF2 MTURN MX1 MX2 MYADML2 MYCT1 MYEOV MYH7 MYL2 MYL3 MYL4 MYL7 MYL9 MYLK MYO10 MYO3A MYRFL MYZAP NALF2 NAP1L2 NAP1L3 NBPF10 NBPF14 NBPF19 NBPF26 NCAPH NCF1 NCF2 NDC80 NDUFA3 NDUFB1 NDUFB2 NDUFC1 NDUFS6 NEBL NECTIN1 NEDD9 NEFM NEIL3 NES NEXN NFATC2 NFKB2 NFKBIA NFKBID NHLH1 NHLRC4 NHS NINJ2 NIPSNAP3B NKAIN4 NME9 NMRK2 NPC1L1 NPFFR2 NPIPB11 NPIPB6 NPIPB8 NPIPB9 NPPA NPTX1 NR4A1 NR4A2 NR6A1 NREP NRG3 NSMCE4A NT5E NTF4 NUAK2 NUDT7 NUF2 NUP62CL NUSAP1 NXPE2 OASL ODAM OIP5 OR13A1 OR51E1 OR5B12 OR6C70 OSM OVGP1 PACRG PAPPA PARP1 PARP10 PARP14 PBK PCBD1 PCDH15 PCDH17 PCDHA13 PCDHB7 PCK1 PCLAF PDCD1LG2 PDE1A PDE7A PDK4 PEBP4 PER1 PET100 PFKFB4 PGA3 PGAM2 PHACTR1 PHACTR3 PHLDA2 PHOX2A PIMREG PIWIL4 PKIA PKMYT1 PLA2G4A PLAC1 PLAUR PLCB2 PLCH1 PLCXD3 PLD6 PLIN5 PLK1 PLN PMAIP1 PMEL PNMT PPP1R14C PPP1R15A PPP1R1A PPP1R1C PRC1 PRIM1 PRIMA1 PRR5L PRR9 PTAFR PTGER4 PTGES PTGES3L PTGIS PTGS1 PTPRN PTPRQ PTX3 PYY RAB9B RAD51AP1 RAPGEF2 RASGRF2 RBM15 RBM47 RCSD1 RD3 RD3L RDM1 REC114 RELB REM2 REXO5 RFLNA RGN RGS18 RIBC1 RIGI RIPPLY2 RMI2 ROGDI RPE65 RSAD2 RXFP1 RXRG S100A1 S100A6 S100A8 SAA1 SACK1G SAMD15 SAMD9L SBNO2 SBSN SEL1L3 SELE SELENOP SELENOW SERPINB2 SERPINB8 SERPINC1 SERPINE1 SERPINF2 SERPINI2 SFRP2 SFRP5 SGCA SGK2 SGO1 SGPP2 SH2B3 SH3BGR SH3RF2 SHCBP1 SIX4 SKA3 SLAMF8 SLC12A8 SLC15A2 SLC16A14 SLC19A2 SLC1A7 SLC20A1 SLC22A1 SLC22A3 SLC25A25 SLC26A9 SLC27A6 SLC2A3 SLC2A5 SLC38A2 SLC38A3 SLC38A5 SLC5A1 SLC5A11 SLC5A12 SLC5A3 SLC5A5 SLC6A12 SLC6A2 SLC8A1 SLCO2A1 SMCO2 SMIM41 SMIM5 SMPX SMURF1 SMYD1 SNAI1 SORCS3 SOX17 SP100 SPACDR SPATA31G1 SPC24 SPC25 SPDEF SPDYA SPHKAP SPINT1 SPMIP6 SPNS3 SPRED1 SPRED3 SPSB4 SPX SRD5A2 SRPK3 SSPN SSTR1 STC1 STC2 STEAP1 STIMATE-MUSTN1 STRIT1 SUCNR1 SULF1 SULT1A2 SUSD2 SUSD3 SYCE1L SYNDIG1L SYNJ2BP-COX16 SYNPO2L TAC4 TAF4B TAP1 TBC1D2 TBX21 TCAP TCIM TECRL TET3 TFPI2 TFR2 TG TGIF2-RAB5IF TGM3 TIGD3 TK1 TLDC2 TLR4 TM4SF1 TMED7-TICAM2 TMEM119 TMEM141 TMEM144 TMEM158 TMEM163 TMEM171 TMEM200A TMEM229A TMEM236 TMEM255B TMEM272 TMEM87B TMEM97 TMOD1 TMSB15A TMT1B TNC TNFAIP3 TNFRSF10D TNFRSF1B TNFSF10 TNFSF4 TNMD TNNC1 TNNI1 TNNI3 TNNT2 TOP2A TOX2 TPBG TRAF1 TRAPPC6A TRDN TRH TRIM14 TRIM25 TRIM38 TRIM54 TRPV2 TSNAXIP1 TSPAN32 TSTD1 TTLL8 TYRP1 UBE2C UBE2U UCP3 UGCG UGT2B28 ULBP2 UPK1B UQCRQ USH1C USP18 UTS2 VEGFC VIPR1 VSNL1 VSTM2L VWDE WDR49 WNK4 WNT7B ZBTB10 ZBTB2 ZBTB21 ZC3H12A ZDHHC22 ZNF296 ZPLD1 ZSWIM4 ZWINT ZYG11A
